Paper: PMC7105127
Source: Rummagene, which extracts columns of genes from supplementary tables. Genes are given as human symbols even where the study used another organism, and not in the table's order.

Column: pone.0230905.s003.xlsx-Sheet1-Additional_Table_1_440_reported_genes_from_the_PubMed_database
Caption: and exclusion criteria. A total of 440 reported genes were found in these articles (**S1 Table**)  The 440 reported genes from the PubMed database.(XLSX)  Click here for additional data file
Genes (346): ITM2B, EGR2, TNFRSF1A, SLC2A3, PRODH, KLRD1, PLCB3, MX2, RPS4Y1, MYADM, IL4, SLC1A5, CD86, CXCR3, INSIG1, SERPINI2, DDB2, HACD3, CLU, HBEGF, EIF2AK2, ITPKB, PSMC2, ACAA1, MSS51, USP9Y, SNX16, CXCL11, ITGA2, RPS3A, PF4, YBX3, PEMT, SMC3, STAT1, GMFG, LGALS1, RPL15, DEFA1, GBP5, RPS24, SHC1, RSF1, SYK, SULT1A2, CD274, RGS2, RPL7, RNPEPL1, CHD2, CD22, LEF1, OAS1, IL2RB, REST, C8B, RPL11, WASHC3, KDM5D, GTPBP10, CDA, IL2RG, KIT, HEXA, ITCH, SNRPE, NELL2, IL1B, PFKFB3, GBP1, JAK3, FBXL14, CD160, TRIM23, CCL2, RGS1, ANXA3, PSPC1, CBLB, DEFA3, HLA-DPA1, H4C8, CXCL10, CCR4, BABAM2, CCL17, PPBP, MTHFS, TGFB2, RPS25, IFIT2, CAMP, EHD2, RPL17, DDX17, BTK, GNLY, GZMB, RSAD2, GP1BB, LCN2, HIF1A, TIA1, TFRC, ACAT2, DOK2, ECI2, CXCL13, BATF, PSME2, XCL1, PTPN6, CASP5, CX3CR1, ARHGDIB, RPS4Y2, CREBBP, RAB18, CD53, CRISP3, CRTAM, PLCG1, IDI1, FPR1, MAPK14, CCL18, FOXP3, TRAF2, CD69, AKAP13, ACCS, RPL24, IFITM3, AIF1, BABAM1, OAS3, NR4A2, KDM4B, MNDA, IFI44L, PRKCZ, SLC16A3, ETF1, RPL37A, TNFRSF1B, FDPS, PTPRN, FCGR1A, CD83, PTGER2, NACA, IDO1, BAD, CDKN2D, CERS6, ZSCAN2, IL13, PLSCR4, BLNK, GCA, KRAS, ACOT13, FAM110A, SOCS3, IL6, IFIT1, CTAG2, RPL36A, M6PR, PI3, G3BP1, CMAS, PIK3CD, STAT3, TLR7, CD2, SLA, VEGFA, CD8A, CD63, PTK2, TRNAU1AP, SMAD3, EZR, ATP5MG, IFNG, ACADM, CCL5, SYN2, KLRC2, USP48, AARSD1, BPGM, ATXN1, PSMC4, PATJ, IGFBP7, PCNA, ENTPD1, ELK1, FUT4, UBA52, DNAJB14, BANK1, XCL2, TXN, BTG3, CXCL8, GRN, MX1, TRIO, TLR9, C19orf12, ROGDI, LAG3, CTSD, RPL4, EEF1G, LIF, IFIT3, INHBE, FES, CD19, CTLA4, FKBP5, BCL2L1, BCL2, DYNC1LI2, IRF2, CD163, ZEB1, CXCL9, TMEM41A, RPL14, YY1, LTF, DYRK2, IL10, CCR7, IFI44, EGF, WDFY1, MS4A1, PLAA, TEX30, RPL12, CCR5, NFIL3, NT5E, CXCR4, UBXN6, TNFRSF4, SLC22A4, RASA1, EP400, CD79A, PRNP, ACTR2, MRE11, GAGE4, KLRF1, RPL6, KLHDC1, TOP1MT, CD24, ATP6V0B, NMT2, BRCA1, CCR1, CD4, TAP2, HCAR3, CCL22, RPS4X, LRG1, CD27, CD28, DDX3Y, TLR4, TOMM7, IFI27, CCR2, CD40, CD1D, SLC2A14, TIRAP, NFE2L2, ISG15, GUK1, ITGB8, OSBPL7, IL4R, HDC, ASCC3, CD72, HERC5, PTGS2, RALBP1, CMTM5, C1QC, PYROXD2, TNFSF14, OSBPL10, SULT1A1, KLRG1, ANXA1, TNFRSF9, PLSCR1, MBTPS1, QNG1, TNFRSF18, DGKZ, ZNF675, SRGAP3, BAIAP2, CYP2J2, NMI, C9orf85, KLF10, INPP5D, PMVK, RPL26L1, KCNMA1, S100A12, CSTA, PCNX2, PNPLA1, HEXIM2, NME2, COBLL1, SELL, SULT1A4, RPS29, CCL16, PTP4A2, PSMD12, ATP5F1E, PSMC6, CXCR2, ICAM2, RPL34, NIBAN3, CD80, CREB1, BDNF, COPB2

Column: pone.0230905.s004.docx-0-Additional_Table_2_285_selected_genes_from_reported_genes_and_common_genes
Caption: using the MAMA, RankProd, affyPLM and CLL software packages in the R statistical software. (**S2 Table**)  The 285 selected genes from reported genes and common genes.(DOCX)  Click here for additional data file
Genes (284): CCL16, MRE11, WASHC3, RPL11, GTPBP10, PSMC6, RPL34, JAK3, PMVK, SULT1A4, FAM110A, CD163, PEMT, LIF, MX2, CD69, PLCB3, KIT, HEXIM2, RPL4, BCL2L1, DYRK2, OSBPL7, PTP4A2, CXCR4, CD22, CD28, MBTPS1, IFNG, NMI, SYK, TNFRSF1A, ITM2B, NFE2L2, CTSD, ETF1, CD86, RPL26L1, OAS3, STAT3, IGFBP7, SHC1, HERC5, ZNF675, DYNC1LI2, CD1D, IFI44, PLSCR1, XCL2, RPL37A, EHD2, NMT2, MTHFS, CD4, TRIO, CD72, ITPKB, NR4A2, TMEM41A, RPS24, C8B, ROGDI, BTG3, IFIT3, SLA, RPL12, PRKCZ, SRGAP3, CD53, CXCL9, CMTM5, DDX3Y, ATP5MG, USP9Y, BAD, CRTAM, CX3CR1, TRAF2, GUK1, H4C8, KLRF1, PNPLA1, SERPINI2, IL2RG, GZMB, TXN, PLSCR4, RPL14, RPS4X, ATXN1, BAIAP2, RPS29, GNLY, C1QC, FKBP5, SLC2A3, TGFB2, TAP2, TLR4, CXCL11, CDA, PTPN6, HLA-DPA1, PI3, SULT1A2, M6PR, SLC22A4, CCL22, KLRG1, CLU, MYADM, CHD2, INSIG1, RPL6, SOCS3, IL4R, KLRC2, SNX16, LEF1, C9orf85, PF4, AKAP13, OAS1, LRG1, SLC1A5, REST, CXCR2, HDC, PSMC2, PPBP, GBP1, BRCA1, CCL5, CCL17, RNPEPL1, RSF1, CREB1, SULT1A1, IFIT1, CCR1, COBLL1, SELL, TRIM23, YY1, RALBP1, BLNK, RSAD2, S100A12, FPR1, TIA1, UBA52, CCR2, KCNMA1, RGS2, IRF2, CXCL8, COPB2, CTLA4, FDPS, ACAT2, ISG15, ANXA1, LCN2, NME2, CREBBP, XCL1, GMFG, QNG1, PSMC4, CD83, BDNF, CCR7, MAPK14, TNFSF14, PTGER2, WDFY1, STAT1, TOP1MT, CCR4, GBP5, PSME2, SNRPE, RPS4Y1, FES, CXCL13, EP400, PIK3CD, KLHDC1, PLAA, TIRAP, PFKFB3, ITGB8, NFIL3, TLR9, IDI1, RAB18, ACTR2, CDKN2D, MS4A1, CASP5, CXCR3, PRODH, INPP5D, TNFRSF9, CMAS, CAMP, TNFRSF1B, CBLB, BPGM, NELL2, NACA, LGALS1, FBXL14, IFIT2, EIF2AK2, FOXP3, PTPRN, PSMD12, CD19, KRAS, MX1, BANK1, PLCG1, RPL7, LAG3, CYP2J2, USP48, CCR5, BABAM2, GRN, CCL18, ATP6V0B, RPL15, MNDA, DNAJB14, ARHGDIB, CCL2, SLC16A3, SLC2A14, ATP5F1E, LTF, EGF, IFI44L, DGKZ, CSTA, CD40, CD2, CD80, ACAA1, RPL36A, DDB2, TLR7, RPS25, BTK, RPL17, INHBE, EGR2, CD24, ACADM, SMAD3, OSBPL10, PSPC1, KLRD1, ITCH, CD160, PCNA, HEXA, CD79A, RASA1, DOK2, ASCC3, IFI27, IFITM3, ZSCAN2, C19orf12, CXCL10, BATF, ELK1, DDX17, RGS1, PTK2, SYN2, PRNP, TOMM7
